Source: Rummagene, which extracts columns of genes from supplementary tables. Genes are given as human symbols even where the study used another organism, and not in the table's order.

Genes (1685): MON2, MANBA, RPS17, GNB1, SMNDC1, ATP1B3, E2F5, ZNF430, RBPJ, COL9A3, ZBTB20, TNS3, SYNE1, EVL, VTA1, CSNK1E, UBE2Z, CHMP7, SMAP1, PTPRE, GADD45B, MAN2B1, ITSN2, RANBP2, SH3BGRL3, RRBP1, RHOQ, NUDT4, AKIRIN2, ATP5F1E, MARCHF3, YAF2, TMEM50B, TES, CAMTA1, TUBB, PRIM2, ALYREF, ERICH1, ARHGAP15, NRROS, EML6, PLEKHA7, CBX4, RHOB, ARPC2, RPL37, ARHGEF1, ZNF148, ATP6V0D1, UBAC2, MX1, CHMP3, MICAL1, ARL8B, M6PR, PPP6R2, OGFRL1, ANKRD49, SENP5, DAPP1, CALM1, RPS3, CD48, HLA-DRA, SERBP1, LANCL1, VAMP2, NR1H2, PPM1K, UNC93B1, CMTM7, DDIT4, EPN1, ARL5A, MTMR1, HMGB1, IVNS1ABP, TNIP1, BFAR, MTERF4, CYLD, RPL22L1, BST2, MPHOSPH8, GTF3A, TMEM59, P2RY8, TGFB1, MZT2A, ATP6V0B, CNOT6L, IRF4, RAD21, MTMR14, ADAM28, CNOT8, IER2, TCL1A, GDI2, CTDSP1, CCND3, PYURF, STRBP, PLCL2, SLC2A1, RALGPS2, PATL1, ARHGAP9, PRKAA1, EIF3M, ARL8A, TOGARAM1, SKIL, NBPF26, SCAF4, TRIO, BCCIP, PPFIBP2, LAMTOR3, ADRM1, KLHL14, OSBPL10, ITGB2, STX12, DNAJC9, RGS2, FCGR2B, TOPORS, IL16, SETD7, UVRAG, DMTF1, SNX3, TSPAN3, RIC3, FYRD1, ARHGAP12, ACADVL, SOD1, SYF2, ATP5F1B, BMPR2, MAP3K8, DUSP1, TXNDC5, BRD7, FAR1, KCNQ5, URM1, CCDC50, ZNF638, FCRL2, LSP1, PGM2L1, ANGPTL1, NT5C, HLA-DPA1, NUDT21, FBRS, PTBP1, S1PR4, KDM4B, GRAMD1A, ZNF484, ATP1A1, RPS27, PHF14, PPP1R10, LTB, BAZ2A, CLIC1, SNW1, CKLF, RPL15, RHOH, ZNF22, FBXW7, DUS3L, SH3TC1, HNRNPU, UBA52, CLEC17A, YJU2, TXNL4A, RPL26, FXYD5, ADPGK, TSPAN33, NIN, VEZT, RASA3, N4BP3, RPL36A, CDC40, CDCA7L, C1orf162, MARCHF1, TNIP2, NLRC5, ACAP1, ARID2, KARS1, CD40, KBTBD2, FBXW5, NSMCE3, ZBTB44, RPS4Y1, GRHPR, GMFB, HVCN1, RCSD1, ISCU, HPCAL1, INPP5A, MMD, G3BP2, USP6NL, TAMALIN, EIF3F, DLG2, PANK2, APH1A, MT-ATP8, NFKBID, EEF1G, RPRD2, MGST3, GALNT1, SELENOW, PHAX, RTF1, OXR1, TFEB, MYC, DNTTIP2, EIF2AK1, CLDND1, DIS3, STAT6, PIGT, TAF3, CELF1, VPS39, USP48, PPP3R1, SESN3, UNC119, UNK, TMEM167A, SLC25A5, SFT2D2, ARHGDIA, ZNF804A, RPL18A, RFTN1, PISD, NIBAN3, SCAPER, NCF1, BACE2, ERCC6, FHIP2A, RAB11A, QRICH1, MKRN1, GLCCI1, PRKCSH, PIM2, SRSF4, CD99, ITPR1, AMD1, DRAP1, MZB1, FNIP1, VPS13B, EEF2, ARL4A, PREX1, RAMAC, MBTPS1, JCHAIN, KCNA3, ZEB2, RPS6KA5, ARF5, TENT2, LGALS1, ABHD15, CHCHD2, YTHDF2, FBXL3, ARRDC3, ADAR, LOC102723407, SRFBP1, NEIL1, PIK3CA, JAZF1, SUPT5H, RBM38, RIN3, H2AZ2, NUP58, PSMB9, C1D, SUZ12, HLA-DPB1, KLF10, BTG1, TNFRSF13B, RPLP0, SF1, CCR7, TCERG1, CWC15, AP1S3, SOX5, RASSF5, CENPC, LSM7, PLEK, UGCG, UBALD2, POGZ, MT-CO1, HMCES, CKAP4, UBE2A, ARID5A, MNAT1, PAPOLA, HERPUD2, FNDC3A, APOO, TBPL1, CD74, VDAC1, FCRLA, RNPEPL1, ZC3H15, SMS, EMP3, TNFAIP8, MT-ND1, PLD4, BLK, MAP2K3, SMG7, CTSH, CCNI, RNMT, GTF2F1, SAT2, BCOR, WHAMM, GSPT1, C18orf32, CD82, EIF1AD, ST6GAL1, DBF4, FLI1, VPS4A, HPS4, SNRPB, RPS29, GGA1, ZFAND2A, ZEB1, CDC25B, SYNE2, MTF2, SMYD3, CD53, ATP2A3, CHD1, GLRX5, PIM3, PFKL, ZBTB1, SELENOM, GTPBP4, DUSP2, PLSCR3, DDX39A, CEBPG, BAX, PBRM1, CSNK1G2, PTMA, PRNP, HSP90AB1, ZDHHC21, NRBP1, ARHGAP24, CHPT1, MAML2, TAGAP, ATP6AP2, PAFAH1B1, SMAD3, NXT1, RAB21, FBRSL1, ZNF395, PSMA1, CARMIL1, PCBP1, SMDT1, RPL34, RAB3GAP1, NPC2, TNRC6A, NCK2, RCOR1, H1-10, EZH1, SEL1L, NGRN, HLA-DQB1, SF3A1, RBM8A, PPP2R1A, CCDC91, RPL36, AXIN1, PMEPA1, TCF25, TP53I13, FLNA, FMNL1, TCIRG1, CNR2, ADAM8, NOL10, OSBPL3, PSMC5, MRPL54, SUPV3L1, RNH1, ANXA11, NRBF2, KPNA4, MPC2, DNAJC2, PWP1, SEC61B, RNF149, ITGAE, CCDC69, MBNL1, SERINC1, AHNAK, PPP4R1, ETS1, COX16, COPS8, FBXO21, EIF3A, FXR1, RARA, CD83, FCRL1, SKAP2, ARID1B, EIF5A, SGSM3, TENT5C, NFX1, JADE3, FAM133B, ASH2L, PABPC4, CIB1, FAM162A, ERGIC1, TCF3, TLNRD1, TIFA, PIP5K1B, CCDC6, RPS2, AKT2, DENR, RAB18, LAPTM4A, BTK, BASP1, BRIX1, PLEKHM2, SSBP2, RIC1, S100A6, ZNF24, GRK6, SNRNP25, RB1, SARAF, TBC1D5, PRPF40A, ZFAND6, SLU7, BIRC2, RBM17, COX4I1, EZR, TMUB1, JUND, HSH2D, CIITA, ATP6V0C, MRPL21, DLST, CYB5R4, NOTCH2, NUDT3, LY86, PRKX, SH2B3, VCPKMT, NOL7, TRIM8, HCST, HNRNPL, DENND4A, ARID4A, TRMT112, RACK1, PHACTR1, FUT8, SIAH2, LAT2, RC3H1, BIRC3, KDM6A, H1-3, NOP53, SSBP4, KLF3, MED10, ARRDC2, BTF3, BCL10, HLA-B, ERAP2, CAMKMT, TUBA1B, COTL1, PRXL2C, OSBPL9, TWF1, TSN, LAMTOR5, ENY2, STEAP1B, MYO1D, SPI1, MFN1, RTCB, NGLY1, APPL1, SECISBP2L, ABR, HNRNPC, LAP3, DBI, KLF13, TLE1, B2M, ADAM10, PRKCB, ARHGAP5, BZW1, RPL12, BBC3, MPEG1, TMEM154, HMBOX1, SNX2, BIN1, ZFP91, RAD51B, RESF1, POLR2B, RAPGEF6, ARHGAP25, ZNF800, PSMA4, TRAF3IP3, PTPN12, PTRHD1, AFF3, NDUFA1, FKBP1A, NKAP, PDE4D, UHRF2, DDX50, RHOF, RPL27, SPAG9, CDC27, IRAK3, TTN, CHMP4B, RUBCNL, ZBTB10, CRIP1, MED6, HEXD, MT-ND5, NMT1, ATP9B, SIMC1, ARID3A, TPT1, CYCS, ZNF821, RPL4, MAP2K2, WRNIP1, CMTM6, ZFP36L1, FBXO3, CSGALNACT1, RNF144B, AUP1, DDX17, TBC1D1, POLDIP3, EVI5, PRDM2, AP3S1, ZNF331, USF3, ZBTB24, STRIP1, RBL2, LSM6, BCL2L11, BLNK, SNU13, TRAPPC10, TAB2, PLEKHG1, NUP98, KXD1, STT3B, SEC24B, SNX19, CCT6A, BUB3, SNRPE, HEBP2, EIF2AK2, GINM1, SF3B5, ARAF, TAF2, RNF216, CSNK1G3, SRSF2, SPPL2A, PDLIM2, CTC1, SPINT2, UXT, SKI, DNAJB6, GID8, AGO2, NCOA4, ST3GAL5, CLMB, SNN, LPP, SKAP1, BHLHE40, MAP3K2, TSPO, LEMD3, PARP12, TMEM175, CHCHD10, PABPN1, ILF2, ERC1, BCL7B, BABAM2, MEX3C, ADIPOR1, TCP1, TTF1, TXNIP, CREB3L2, RPL31, POMP, MAPRE1, TAPT1, ITPR2, JUN, RAP1GDS1, MRPL20, PIM1, INTS10, DUSP10, SLC3A2, RALY, TOM1, CLPTM1L, PPM1A, ARL15, NRIP1, ARID1A, ZBTB43, CD55, MKNK2, USP7, COP1, PIP4K2A, RHOT2, ZNHIT3, PEBP1, ATP8A1, PKN1, TRAPPC9, POM121C, ADNP, CUL4A, SCAF8, TMSB10, TRIM26, ATP6V1G1, PPP1CB, CREBBP, ETNK1, YPEL5, HLA-DMA, ADA2, CCNT1, TMED10, KLHL2, PHF5A, POU2AF1, HPS1, ATP5MC3, RILPL2, TSTD1, GNA13, PAK2, TMEM123, DERL2, RHBDF2, ACTG1, GIT2, MYADM, TRIM5, BTG3, PPP4R2, PLCG2, GMEB2, TMEM87B, SYS1, RPS24, H1-2, GPR183, HDAC9, MAP4K5, PPP4C, TSG101, TRA2A, HIF1A, C9orf72, MMADHC, ALOX5AP, TMEM62, METAP2, IFNGR1, ITGA4, PIKFYVE, LENG8, CD81, MIF, PRPS1, GTF2I, FGD2, FAF1, MAP7D1, WDR48, FAM117A, CYB561A3, IFNGR2, BCL3, PAIP2, SP100, CDC42SE2, QKI, UBXN1, HTT, HIPK2, RUBCN, MYDGF, LDHB, UBA6, ST6GALNAC4, SNRPA, ETV6, DUS2, NSF, MT-CO2, KLF2, RWDD1, DDX3X, SNRPB2, MXD4, NFKBIZ, GPBP1L1, RHOA, CORO1B, NFKBIE, GYPC, PPP1R14B, KLHL24, CHLSN, TRAM1, RNF126, NDRG1, RNF4, RNF13, APLP2, TAGLN2, RAB5C, DOCK10, DDX24, OSER1, SDF4, TRPS1, YWHAQ, UBR7, MYLIP, TRMT10C, BTAF1, EIF4A1, ENO1, FAM76B, ASXL1, EBF1, ZFAND3, PLAC8, RPS12, RUNX3, TSC22D2, NCOA1, LNPEP, RAB22A, PTDSS1, AKT3, CNPPD1, DUSP22, NR3C2, FBXO11, TOMM5, MCUB, DSE, S1PR1, RPS21, MED30, UTY, SNX9, WDR43, JTB, RBM3, CTDNEP1, CAT, PRELID3B, CD2AP, SRSF7, DAZAP2, YARS1, SEPTIN7, CDKN1A, IP6K1, TBCB, SEPTIN2, SAP18, ALOX5, RELB, KPNB1, CPNE5, SLC9A7, SLC50A1, LIMD2, CD69, SH3BP1, SH3GLB2, LARP7, SLC25A24, RHOG, N4BP2L2, EFHD2, STRAP, SLC25A33, CSRNP1, MAPKAPK2, ATP5IF1, AP1B1, GEN1, LCP1, PWWP2B, DDX54, ZNF592, SOS2, SACM1L, SYTL1, HLA-DRB1, LMAN1, ARF6, SMIM14, OPA1, PIK3IP1, HLA-DMB, E2F4, CLASP2, MAN1A2, DNAJC4, RNF113A, PDS5A, ZNF410, VPS35, BACH1, PSMD6, NFATC1, TRABD, CNOT1, PRPF38B, DDX21, RAP2C, NADSYN1, LHPP, EIF5, SMARCE1, YWHAH, IMPDH2, SUCLG2, CD46, TUBB4B, ARAP2, EHBP1L1, PSMD7, RPS26, MEF2D, MT-ND4, MRPL42, CFLAR, RPS11, GGNBP2, IFRD1, POLG, DGKD, PI4K2B, TCF4, SLC66A2, FAM3C, TRAPPC3, NPEPPS, PSAP, HDGF, STX7, ACSM3, BCL7A, BTBD7, WDR1, TMEM160, HECA, TEX14, SP140L, ZNF431, TFDP2, MICU2, ATP6V1F, IDI1, ANXA2, MT-ND2, ARHGAP26, KRR1, ING5, SEC61G, EMILIN2, PAX5, MT-ND3, PPDPF, TSC22D4, HNRNPUL1, FBXO7, RPS20, S100A10, INSIG1, THUMPD1, NBPF14, ZFP36, DHX8, RAP1A, SUPT4H1, AKAP17A, FNBP1, CLINT1, SEC63, ATP6V0E1, RALBP1, ATF7IP2, RBM39, GATAD2B, MSI2, MARCKS, IRF8, MED26, BACC1, PAFAH1B2, CD52, DDIT3, BSDC1, TLE5, KRAS, ARFGAP2, RPS16, MAPK9, MT-ND4L, VHL, NELFB, PXK, ST14, H1-4, ABHD14B, SIN3A, SDCBP, GPHRB, GRB2, ATP6V1E1, TMEM248, RPL36AL, BTBD1, PTPN18, BORCS7, KIF2A, DARS1, HOOK3, PPP1R16B, BPTF, NPTN, GABARAPL2, PLPP5, KLF6, DDX5, UBE2N, EIF5B, YBX3, EPC2, ZKSCAN8, EIF6, CLK4, RAB5A, VMP1, DENND11, STMP1, RAPGEF1, AFDN, LDLRAD4, RBFOX2, BECN1, MDM4, SLC2A3, NOP58, TMEM131, SMURF2, PBXIP1, COX14, ATP5MG, ELOVL5, ZNF791, LRRK2, CBX3, DNAJA1, CHIC2, BCAP31, AGFG1, SMG1, FYTTD1, EIF1, STRADA, MIDN, MT-ATP6, ACSM1, MCTP2, ABHD13, MACF1, CCDC93, TRAF4, MTSS1, SELENOT, TMEM131L, ZNG1E, PARP15, RBM33, MTPN, KMT2C, VIRMA, ESYT2, EIF3L, NDUFA10, APBB1IP, AMFR, ZNF276, CD22, GRN, TMSB4X, CYB5R3, FHIT, USP9Y, SPOPL, PTPRG, PPP1R2, PCED1B, ATF4, TNFSF12, NME3, WAPL, PML, ACTB, UBE2R2, TPM3, UBE2J1, RPLP2, FCMR, SFT2D1, CARD11, ZNF581, UBE2S, HNRNPH3, RPS19, YBX1, SLC15A4, ECE1, RNGTT, PCNX4, AP1S2, RHEB, FOS, CD1C, CD9, ADGRE5, SMAP2, PTP4A2, EIF2S1, SNRNP200, SELENOF, MACROD2, SPIB, ATP5MF, EIF4E2, TMBIM1, HLA-G, SYVN1, RNF145, GTF3C2, SPTLC1, CFL1, PTBP3, EMC7, PPIL4, UBR5, GLO1, SMC3, LITAF, GTPBP6, SMIM19, AKAP13, JMJD1C, CDK9, PDLIM1, HLA-DQA1, CD37, MS4A1, PHIP, KAT2A, SLC25A3, ADPRS, SPOCK2, FBXO10, RAB24, DYM, RASSF2, GSN, SHKBP1, CHMP1B, NFKBIB, NIPA2, SH3BP5, MORC3, MLXIP, SNIP1, BLOC1S2, LRBA, MBNL3, RAPGEF2, PRP4K, MT-CO3, TNFRSF13C, MDFIC, RANBP9, LPIN1, MBP, HNRNPD, POU2F2, ZNF106, ARHGEF7, CLMN, SLC75A1, LONP2, DIP2B, FBXO9, KHDRBS2, EIF4G3, RBM7, RRN3, CAMLG, WDFY2, VAMP8, TGFBR2, MARCHF9, FCER2, TDG, ZNF75A, NUCB2, GNL3, NR4A2, KDELR1, SIK3, FAM32A, CASK, SERPINB9, H3-3A, MCPH1, TNRC6B, IRF2BP2, TRMO, PTPN6, CHORDC1, CSGALNACT2, BCAS3, MAN1A1, OSBPL8, TECR, BACH2, HLA-F, CDV3, QTMAN, ABCA1, GAPDH, INO80, GMIP, GLTP, PCGF5, PSMG2, STAT3, KDM7A, PHC3, FAM43A, QSOX2, ACP1, RHEX, RIOK3, PIP4P1, FBXL12, SLBP, SF3A2, TOP2B, NDEL1, SNRPG, USP1, RGS19, SIPA1, ACYP2, PTK2, RALA, ZNF593, ZNF326, MXI1, IMMP2L, LTV1, TAOK3, MYL12B, BCLAF1, VPREB3, MCRS1, PRKCE, BAZ1B, MAPK8, LAPTM5, PPIG, GAPVD1, ATRAID, RPS5, CD72, LY6E, GNAI3, WTAP, IAH1, BEX4, STARD7, VPS41, YWHAZ, C19orf53, CXXC5, HSP90AA1, RPL13A, SELENOS, ANKLE2, ZFP36L2, SLC25A6, RCN2, CD19, VEGFB, BAZ1A, TIMM23, CD38, NGDN, MIS18BP1, SNRPA1, FBXL17, ITM2B, IGFLR1, COX17, WDR74, TMEM161B, ARID5B, DBNL, LRRFIP1, CCDC174, CNBP, LPGAT1, BOD1L1, EIF2AK3, SEC62, SHOC2, DOK3, IFNAR1, ZRSR2, NUCKS1, CBLB, EIF4B, ZC3H12A, IQGAP2, TIPARP, TAF1D, ERO1B, OTUD5, COPS3, DNAJC1, LSM14A, TBC1D15, NFATC2, MT-CYB, CD27, NR2C2, HHEX, RNPS1, PDE4B, RAC2, SRSF3, FAM120A, WASHC2A, UQCR11, XBP1, JARID2, TUBA1A, PEA15, BNIP2, STK17A, TMCC1, SIRT7, SNF8, TCP11L2, TMEM268, SREK1IP1, EIF2B5, TAF9, CNN2, WDR45B, TCFL5, MIA3, YTHDF3, EED, RAB30, SRSF5, PCSK7, OSTF1, EMB, RASSF6, BUD31, NT5C3A, OPN3, MED13L, SASH3, ISG20, NR4A1, ODC1, SFXN1, MACROH2A1, SLC71A2, CLEC2D, MAPKAPK5, EIF1B, ERVK3-1, CAB39, PTPN1, RPAP2, TMEM219, NKTR, TRIM22, PCIF1, CARS2, DHRS7, DOCK8, BNIP3L, PFN1, MED28, MT-ND6, NCBP1, NR3C1, TSPAN13, AEBP1, MYO9B, GFER, HLA-C, DTNBP1, ABCG1, CISD2, MBD5, HLA-DRB5, HNRNPA1, PHB2, LY9, ZCCHC10, AFF1, ANXA6, TFAM, PSMA2, CSNK1D, KIF13B, CCT2, CCDC12, SMC6, PTK2B, NSMCE2, SMARCD1, ELOF1, TUBA4A, HNRNPA0, VOPP1, RAP1B, BRI3, AUTS2, DDHD1, KCTD20, RNF41, AZIN1, ACAT2, ZNF736, HMGB2, PLEKHO1, PIK3R1, GNG7, DAAM1, CDK13, CHRAC1, NAA38, TMEM243, SWAP70, HAPSTR1, BLOC1S6, IRAK1, CALHM6, PSMC1, SHLD2, NSMCE1, RRAGC, FCRL5, PELI1, PKIG, RABGGTB, MAZ, NUS1, TXNDC11, BANK1, DDT, FTH1, BAG1, HIP1R, MAP4, GSTP1, LMF1, GRK2, PPP1R14A, CCDC88C, BCL2, NUMA1, ARPC3, ATE1, GFM1, ANKRD33B, ITGB1, POLR2G, MORF4L1, HLA-DOA, RPL23A, R3HDM4, IQSEC1, IER5, HUWE1, ZBP1, RPS6KA3, ARMH1, PMAIP1, SMIM12, RNF115, ATP5PD, RABAC1, CTSS, SOD2, IFNAR2, STK17B, HNRNPK, PTS, CCNH, AKAP11, ZNF107, LRPPRC, CWC25, OSBP, NUBP1, STX5, CLN8, MTDH, DOP1B, RB1CC1, STAM, RPL37A, NCOA3, SLC7A5, IL10RA, ARIH2, TTC7A, ZNF266, SH3KBP1, SBDS, IGF2R, SLC37A1, PHF10, SRP19, RAB4A, CDK14, AHCTF1, USP16, GNG5, SFPQ, MOB4, IKZF5, RMP64, SYNGR2, DCP1A, VIM, PPP6R1, DDA1, CEBPZ, PTPN7, TMED8, SHMT2, PRPF18, CAND1, COBLL1, LIMS1, TXLNG, CPEB4, LYRM2, SCAI, CAPN2, IDS, BICD1, MAP1LC3B, CUEDC2, CLECL1, CD44, SOX4, CEP95, TMF1, TRAF5, USPL1, COPS9, ATG3, UBE2V1, OGFR, KDM6B, SYAP1, SGTA, PSMD14, IRF9, TRAPPC6A, TMEM9B, VRK2, NUP88, ANAPC16, BBLN, MTMR6, WDR20, TSC22D3, SEMA7A, PTGES3, CDKN2D, DENND5B, ERH, CRCP, DNAJB11, RASA2, DENND3, PRDX1, TADA2B, RAB5IF, IL4R, ARL6IP5, STK38, PIK3AP1, MYO1C, NAA50, TUBB6, MARCKSL1, SNAP23, ACP5, CD164, PIK3CD, ARPC4, DAD1, SPSB3, CCDC191, DDX3Y, SUMO3, KDM5A, REST, GMFG, DDX27, SPAG7, PTPRJ, SLC2A4RG, RUNX1, RAB11FIP2, TBC1D10C, GAB1, CTNNB1, SELENOO, DYNLL1, SIPA1L3, DDAH2, ABLIM1, UBC, HERPUD1, DTX1, FOXJ3, PIGL, RBMS1, ATP5ME, VAV3, OSTC, DRG1, DLD, PFDN4, RPS10, YPEL3, SOCS1, ARPC1B, WDFY1, MROH9, CYFIP2, PPP1CC
Column: HEM3-10-e70456-s011.xlsx-Table_S3-Supplementary_Table_3_Differential_gene_expression_analyses_across_all_B_cell_clones_by_single_cell_RNA_sequencing

Genes (523): ZBTB7A, KLF11, NR2C2, IRF7, NR3C1, SMAD5, SRF, FLI1, ETV1, CTCFL, GATA5, TBX1, SPIB, POU5F1B, HNF1A, PAX1, ZBED1, ZBTB6, HOXD13, DLX5, FOXN3, NKX6-3, HOXA6, PLAGL2, PBX1, GBX2, NKX2-2, STAT3, SIX2, KLF5, FOXK1, NFIL3, HIF1A, GBX1, JDP2, PHOX2B, HOXD8, MNT, JUNB, SOX14, TBX5, MEF2D, FEV, IRF5, ZBTB7C, TEAD4, EGR3, NFYA, HAND2, ZNF384, POU4F3, ZNF317, EGR1, RREB1, SOX4, FOXB1, BARHL1, POU1F1, PITX2, TBX19, FOXH1, PPARD, HES1, BARHL2, TCF3, RFX1, GSX2, POU3F1, TBXT, ZIC5, MAX, GATA1, ZBTB33, CEBPG, ZNF354C, GLI2, EGR2, RFX3, SCRT1, TBP, BCL6B, DMRT3, IRF2, RELB, HOXC12, FIGLA, HOXC9, ESRRA, ONECUT1, HEY2, MYF6, PROP1, NR2F1, NFE2L1, EVX1, ESX1, BSX, ETS1, BATF3, NOTO, CLOCK, NR4A2, SOX21, IKZF1, LMX1A, TFAP2A, ATF2, ZNF449, MITF, PAX9, NFYC, E2F3, NRF1, NR2C1, SP2, NFATC3, DRGX, TBR1, ZNF274, POU4F1, FOXK2, MGA, FOXO4, BCL6, RAX, ZKSCAN1, MEIS2, SREBF2, ELK3, SNAI3, MEIS3, HOXB8, NR1I3, TBX6, PKNOX1, TFE3, PPARG, CREB3L4, ELF3, HOXC13, STAT1, HMBOX1, EOMES, PITX1, ZBTB7B, MLX, FOXF2, FOXO6, RBPJ, MSC, FOXL1, CENPB, ZNF16, HES7, SRY, NR1D1, FERD3L, HOXB9, MXI1, TBX2, GRHL2, TBX20, TCF7L1, BHLHE40, CUX2, ZNF282, PRDM4, CDX1, PAX3, SOX12, HOXA1, TFEC, CUX1, INSM1, HOXB13, CEBPE, ERG, KLF6, TFAP2B, OSR2, SCRT2, ELF4, EHF, NEUROG1, ZBTB32, HEY1, ZNF75D, DBP, GCM1, VSX1, GABPA, ETV5, FOXD2, NR1I2, TFCP2, POU3F4, MSX2, HNF1B, NFIX, CEBPA, ZNF682, ZNF740, LHX1, NEUROG2, HLTF, POU5F1, LHX5, SOX15, ZNF24, ZBTB14, SOX13, HOXB5, RARA, MAFG, MEOX1, ZNF528, OTX2, TFEB, HOXA7, BACH1, TFAP4, HES5, MYC, NFIB, PBX3, SP4, DLX6, TEF, ZIC4, LEF1, CDX2, ZNF684, NFIA, RAX2, HSF4, OTX1, IRF3, GSC2, KLF2, HOXD9, HES2, MYOD1, UNCX, PLAG1, EBF1, MYOG, ZNF263, ZKSCAN5, MEF2C, SNAI1, OLIG3, HOXD12, HOXB3, ZNF341, EMX1, MSX1, FOXA2, BARX2, ISL2, KLF10, ZBTB18, ETV2, ZNF410, OVOL2, POU3F2, KLF15, TBX4, BHLHE23, RELA, HNF4G, FOXI1, HOXC11, NKX6-2, KLF13, BARX1, BHLHE22, TCF7L2, TP73, MEF2B, TGIF1, ALX3, TWIST1, SP9, SPDEF, OLIG1, PAX7, EN2, ATOH7, MYB, FOXO3, NEUROD2, EMX2, SP8, THRB, FOS, TBX21, USF1, ETS2, GLI3, HOXA4, PBX2, FOXE1, ONECUT3, SPI1, ETV6, TFAP2E, THAP1, ZFP42, BATF, FOXG1, FOXP2, SPIC, GSX1, MLXIPL, HOXD3, HOXA9, TEAD2, OLIG2, GATA6, NFATC1, ARGFX, ELF5, IRF9, SREBF1, GLIS2, ELF2, PRDM1, RUNX3, ONECUT2, HOXB6, HOXC4, KLF3, HOXC10, SOX18, FOSL1, CTCF, BHLHE41, GATA2, PROX1, YY1, DUX4, LBX1, RORB, EVX2, PAX6, ETV4, XBP1, ATF6, CREB3L1, TEAD1, POU2F3, VAX2, NFKB1, LMX1B, MYF5, HOXD4, FOXP3, ASCL1, KLF9, SOHLH2, SOX9, ZNF460, CEBPB, DMRTA2, MEIS1, POU3F3, FOXA1, ARNT2, NKX2-8, ZSCAN29, GATA3, RUNX1, NFE2, ZNF136, CREB1, TEAD3, KLF4, DUXA, TCF7, MSANTD3, ATF3, GMEB2, ELK4, HSF2, TCF4, LBX2, LHX6, FOXA3, MAFA, GFI1, HOXB4, LIN54, BACH2, NR3C2, HNF4A, HSF1, HOXA13, ZNF148, TP53, ZNF140, ZNF652, HOXD11, REL, KLF14, GATA4, E2F4, YY2, DMRTC2, SOX2, EGR4, VAX1, ELF1, MYCN, SOX10, MAZ, CREM, NFIC, RFX2, PITX3, ZSCAN4, ZNF382, ERF, ZBTB12, RXRG, ESR2, TP63, TFDP1, ATF7, NRL, TGIF2, MAFK, FOXC2, POU4F2, PKNOX2, NKX6-1, NKX2-5, REST, NEUROD1, FOSL2, LHX2, NHLH2, TBX18, THAP11, POU2F1, SP3, HINFP, NFATC2, HOXA5, JUND, VENTX, GSC, PAX5, POU6F1, HOXA10, HOXB2, HESX1, POU2F2, OSR1, HOXA2, USF2, RHOXF1, MYBL1, HOXB7, TBX15, NFKB2, RFX4, MEOX2, HOXD10, SMAD3, IRF1, SP1, MZF1, FOXC1, ZBTB26, NFYB, NHLH1, SOX8, PDX1, CREB3, ZFP57, JUN, TCFL5, TFAP2C, MAFF, OVOL1, E2F2, ATF4, NR2F2, TBX3, VSX2, MTF1, DPRX, FOXP1, SNAI2, E2F1, PRRX1, EN1, ESR1, KLF17, ZEB1, KLF16, VDR, HES6, POU6F2, MIXL1, MSGN1, IRF8, GLIS1, HIC2, ZNF135, HLF, E2F6, RFX7, SHOX, VEZF1, ISX, NFATC4, FOXD1, RUNX2, ZIC1, MEF2A, RFX5, CDX4
Column: HEM3-10-e70456-s013.xlsx-Table_S4-Supplementary_Table_4_Motif_differential_analyses_identified_by_single_cell_ATAC_sequencing

Paper: PMC13570779 (part 1 of 2)
